Paper: PMC11752690
Gene lists read by software from the paper's tables and supplementary files (Rummagene). Names were converted to human gene symbols, whatever the organism studied; row order is not kept.

Column: LIV-45-0-s001.docx-4-Gene_Name
Genes (13): ACADS ACADVL ACLY CPT2 CRAT CROT CS FASN GAPDH HADHA PPARA SCD SREBF1
